Paper: PMC11452650
Source: Rummagene, which extracts columns of genes from supplementary tables. Genes are given as human symbols even where the study used another organism, and not in the table's order.

Column: 41598_2024_74006_MOESM1_ESM.csv--S; 41598_2024_74006_MOESM3_ESM.csv--S
Genes (19): FAU HTR1E PSMD1 RPS13 RPS15 RPS16 RPS17 RPS18 RPS19 RPS20 RPS21 RPS23 RPS24 RPS25 RPS26 RPS27 RPS28 RPS29 RPS5

Column: 41598_2024_74006_MOESM2_ESM.csv--C; 41598_2024_74006_MOESM4_ESM.csv--C
Genes (18): BBS9 C12orf57 C2 C3 C4A C5 C6 C7 C9 CD82 CKLF NUCLEOLIN PLAC8 POLR3F POLR3G POLR3H SUPT20H TBL1XR1
